Paper: PMC9174882 (part 2 of 2)
Gene lists read by software from the paper's tables and supplementary files (Rummagene). Names were converted to human gene symbols, whatever the organism studied; row order is not kept.

Column: EMMM-14-e15816-s002.xlsx-TH2_VS_NAIVE_CD4_TCELL-PROBE
Caption: q < 0.05—indicated by the vertical line. FDR Q‐values can be found in Dataset **EV2**  Dataset EV2  Click here for additional data file
Genes (197): ACACA, ACAT1, AIMP2, AK3, ANAPC2, ANTKMT, APOA2, ASCC1, ATF5, ATP6V1G1, B9D2, BAP1, BCAP31, BORCS7, BRF2, BSPRY, BUB3, CA9, CASP6, CAV2, CBX6, CCL24, CCT8, CD52, CDIN1, CEP72, CHP1, CHURC1, CISD3, CIT, CNOT11, COL4A1, COPS5, COX19, CTPS1, CUL2, CUL4A, DCUN1D5, DDX3X, DEPP1, DUSP1, EIF2AK1, EMC10, ERCC6L, ERRFI1, FADS1, FBXO25, FBXO34, FKBP5, FLOT1, FMO2, FSTL3, GAA, GALC, GAS2L1, GCNT1, GINS4, GJA4, GMPR2, GOLT1B, GPR174, GPRASP3, GRIK4, HMGN3, HNRNPK, HOXA5, HOXA7, HPGDS, HS2ST1, IFT74, IL7, IL9R, INHBA, INTS5, ITGB3BP, KCNJ8, KCTD20, KDM8, KIAA1549L, KIF14, KRT17, KRT18, KYAT3, LFNG, LGALS7, LONRF3, LRRC59, MAP3K10, MEN1, METTL15, METTL5, MIB1, MOSPD2, MRPS25, MTMR2, MTMR9, MVD, NASP, NBEA, NDN, NDUFB5, NDUFS5, NDUFV1, NEK7, NID2, NRROS, NSA2, NUP205, NUPR1, OPTN, OXSR1, PAICS, PBDC1, PCNA, PCYT1A, PDZD11, PGK2, PGPEP1, PHTF2, PIK3AP1, PLXNA1, PLXND1, PNO1, POC5, POLD1, PPIA, PROSER2, PRSS22, PSMA3, PSMB2, PSMD1, RAD17, RALA, RBIS, RBM8A, RCL1, RER1, RETSAT, RIOX2, RND3, RPAP2, RPS6KC1, RRAGC, RRS1, RUVBL1, SAAL1, SAP30BP, SCD, SCFD1, SDHC, SLC10A3, SLC16A6, SLC29A1, SLC35D4, SNRPB, SOX9, SPNS3, SPRY2, SRA1, SRSF1, SRSF9, SRXN1, SSRP1, SSX2IP, ST3GAL4, STT3B, STX11, SUMF1, SURF1, SYNE3, TAF11, TDRD7, TENT4A, TEP1, TMEM143, TMEM231, TMEM86A, TRIM35, TRIM46, TTLL1, TTLL11, UBL4A, UBL5, USP5, UTP3, VAT1L, VCP, VCPKMT, VMA12, VPS4B, VPS53, VTI1A, YME1L1, YWHAH, ZC2HC1A, ZNF14, ZNF800

Column: EMMM-14-e15816-s002.xlsx-TYPE_2_T_HELPER_CELL_CHAROENTON-PROBE
Caption: q < 0.05—indicated by the vertical line. FDR Q‐values can be found in Dataset **EV2**  Dataset EV2  Click here for additional data file
Genes (26): ASB2, BIRC5, CDC25C, CDC7, CENPF, CSRP2, CXCR6, DAPK1, DHFR, DLC1, DNAJC12, DUSP6, EVI5, GATA3, GNAI1, HELLS, LAMP3, NRP2, OSBPL1A, PDE4B, PHLDA1, PLA2G4A, RAB27B, RBMS3, RNF125, TMPRSS3

Column: EMMM-14-e15816-s002.xlsx-EFFECTOR_MEMORY_CD4_ANGELOVA-PROBE
Caption: q < 0.05—indicated by the vertical line. FDR Q‐values can be found in Dataset **EV2**  Dataset EV2  Click here for additional data file
Genes (12): CASP3, CNOT10, COPB2, EXOSC9, EZH2, GDE1, IFT74, KLF5, NDUFB9, NUP205, SHCBP1, XRCC6

Column: EMMM-14-e15816-s002.xlsx-ACTIVATED_CD4_T_CELL_CHAROENTON-PROBE
Caption: q < 0.05—indicated by the vertical line. FDR Q‐values can be found in Dataset **EV2**  Dataset EV2  Click here for additional data file
Genes (23): AIM2, BIRC3, BRIP1, CCL20, CCL5, CCNB1, CCR7, DUSP2, ESCO2, ETS1, EXO1, EXOC6, ITK, KIF11, KNTC1, NUF2, PRC1, PSAT1, RGS1, RTKN2, SAMSN1, SELL, TRAT1

Column: EMMM-14-e15816-s004.xlsx-MYC_GeneSigs-SCHUHMACHER_MYC_TARGETS_UP
Caption: Red line indicates FDR q = 0.05. FDR Q‐values can be found in Dataset **EV3**  Dataset EV3  Click here for additional data file
Genes (79): ABCE1, ACSL1, AHCY, AIMP2, AK4, AKAP1, ATP1B3, AUH, BOP1, CAD, CDK4, CEBPZ, CTPS1, CTSC, CYCS, CYP51A1, DCUN1D4, DDX10, DDX21, DHODH, EBNA1BP2, EXOSC2, EXOSC7, FABP5, FASN, FKBP4, FXN, GCSH, GPD1L, GRSF1, HSPE1, IARS1, IMPDH2, LDHA, LRP8, MEST, MGST1, MRPL3, MTHFD1, MXI1, MYC, NAMPT, NEFH, NME1, NOLC1, ODC1, PAICS, PEBP1, PNO1, POLD2, POLR2H, PPAT, PRDX4, PRPS2, PUM3, PYCR1, RABEPK, RANBP1, RCC1, RPIA, RRP1B, RRS1, SLC16A1, SLC20A1, SLC39A14, SLC39A6, SORD, SRM, SRPK1, TARBP1, TBL3, TFRC, TMEM97, TRAP1, UCHL3, UCK2, VARS1, VRK1, ZNF239

Column: EMMM-14-e15816-s004.xlsx-MYC_GeneSigs-KIM_MYC_AMPLIFICATION_TARGETS_UP
Caption: Red line indicates FDR q = 0.05. FDR Q‐values can be found in Dataset **EV3**  Dataset EV3  Click here for additional data file
Genes (195): ABCC3, ACLY, ADARB1, AGL, AIFM1, AKAP13, AKR1B1, ALDH3A2, ALOX5AP, ANGPTL2, ANKRD55, AP5M1, AQP3, ARHGEF6, ARL6IP5, ATP2B2, ATP5F1B, BLMH, C1QTNF1, CA12, CCL26, CD163L1, CDKAL1, CEP152, CHGB, CHN1, CITED4, CLIP4, CNTN1, COX6B1, COX7B, CTNNAL1, CX3CR1, CYCS, CYP7B1, DACH1, DAG1, DAP3, DDX18, DDX21, DGKZ, DHX33, DIPK1B, DKC1, DRG1, EBPL, EEF1E1, EEF2K, EGFLAM, EIF2S2, EIF3J, ENO1, EPB41L4B, ETFA, FAM216A, FAM241A, FAM89A, FARSB, FASTKD1, FBL, FUT4, GAB1, GALK2, GATD3, GATM, GOT2, GPI, HPRT1, HS3ST4, HSD17B12, HSPD1, IDH3A, IGSF11, IRF2, ITGA4, KARS1, KCNQ3, KCNS1, KLHL29, LAMB1, LAT, LDHB, LNP1, LRPPRC, LRRC28, LRRK2, LTF, LYAR, LYPLA1, LYRM1, MAGI1, MAK16, MCC, MCTS1, MRPL13, MRPL36, MRPL50, MRPS2, MRPS23, MRPS33, MRPS34, MXI1, MYC, MYCBP2, NAA30, NALF2, NDUFAF2, NDUFS1, NEFL, NEFM, NEK3, NEUROD4, NHLH1, NIFK, NIP7, NME1, NME2, NMNAT2, NOB1, NOP56, NRP2, NUCLEOLIN, NUDT11, ODC1, OLIG2, PAICS, PARK7, PCLAF, PCOLCE2, PDHA1, PDLIM3, PDPN, PEMT, PFAS, PGM2, PGRMC1, PHKA1, PNP, POLR3K, PPAT, PPP1R17, PRDX6, PRMT6, PRPS1, PRRG1, PSMG1, PUS7, RAB3C, RAB8B, RABEPK, RAPGEF5, RGS10, RHOB, RIN2, RIOX2, RPL11, RPL12, RPL18A, RPL5, RPS15A, RPS23, RPS27L, RPS4X, RPSA, RRP1B, RRP9, RSL24D1, SACS, SELENOI, SEMA6A, SGCD, SHC3, SLC16A1, SLC19A2, SLC25A39, SLC25A5, SLC39A10, SLC6A15, SSB, SSBP1, ST6GALNAC2, SUCLG1, TIPIN, TMEM38B, TMEM64, TRD, TRMT10C, TTC24, TTC7B, UTP4, VEGFD, VRK1, WDR3, WDR41, XPC

Column: EMMM-14-e15816-s004.xlsx-MYC_GeneSigs-COLLER_MYC_TARGETS_UP
Caption: Red line indicates FDR q = 0.05. FDR Q‐values can be found in Dataset **EV3**  Dataset EV3  Click here for additional data file
Genes (25): AHCY, AK4, ASS1, C1QBP, CCND2, CEBPZ, CKS2, EIF5A, FABP5, FBL, FKBP4, G0S2, GPI, GRPEL1, HDGF, HSPD1, IARS1, NAMPT, NUCLEOLIN, ODC1, POLR2H, PPIF, SLC16A1, TFRC, TRAP1

Column: EMMM-14-e15816-s004.xlsx-MYC_GeneSigs-DANG_MYC_TARGETS_UP
Caption: Red line indicates FDR q = 0.05. FDR Q‐values can be found in Dataset **EV3**  Dataset EV3  Click here for additional data file
Genes (140): ADRA1B, AIMP2, AKAP1, APEX1, BAX, BCAT1, CAD, CBX3, CCKBR, CCNB1, CCNC, CCND2, CCT5, CDC25A, CDC25C, CDK4, CEBPZ, CKS2, CSTB, CTSC, DBI, DDX10, DDX18, DDX5, DKC1, DPY30, E2F1, E2F3, EIF2S1, EIF3C, EIF4A1, EIF4B, EIF4E, ELAVL1, EMP1, ENDOG, ENO1, EXOSC8, FASN, FOSL1, FXN, GAPDH, GGH, GNL3, H2AZ1, HMGA1, HNRNPA1, HNRNPA2B1, HSPA4, HSPA8, HSPA9, HSPD1, HSPE1, ID2, IMPA2, IRF9, LDHA, LTA4H, MAT2A, METTL1, MGST1, MRPL10, MRTO4, MSH2, MTHFD1, MYCT1, NAP1L1, NBN, NME1, NME2, NPM1, NRAS, NUCLEOLIN, NUP155, ODC1, PA2G4, PAX3, PCNA, PHB1, PINK1, POLD2, PPAT, PPIA, PPID, PRDX3, PREP, PRPS2, PSMB1, PSMG1, PTMA, PYCR1, RCC1, RFC2, RIOX2, RPL10, RPL13, RPL19, RPL22, RPL26, RPL27, RPL27A, RPL3, RPL32, RPL5, RPL9, RPP30, RPS13, RPS16, RPS17, RPS19, RPS20, RPS5, RPS6KA2, SHMT1, SLC25A3, SLC39A6, SMN1, SNRPB, SNRPD3, SRM, SRSF1, SRSF2, SRSF7, SURF6, TERT, TESK1, TFRC, TIMM10, TK1, TOMM22, TOP1, TP53, TXN, TYMS, UBE2C, UCHL1, UPRT, UXT, XIAP, YBX3

Column: EMMM-14-e15816-s004.xlsx-MYC_GeneSigs-DANG_REGULATED_BY_MYC_UP
Caption: Red line indicates FDR q = 0.05. FDR Q‐values can be found in Dataset **EV3**  Dataset EV3  Click here for additional data file
Genes (71): CCNC, CLPB, EFTUD2, FEZ2, GGH, HOMER1, NOAZFP, RRP9, RUVBL2, SEPHS2, SERPINE1, SFXN1, SHMT1, SLC16A1, SLC20A1, SLC25A3, SLC25A4, SLC2A1, SLC6A1, SLC7A5, SMN1, SNRNP70, SNRPB, SNRPD2, SNRPD3, SREBF1, SRM, SRPK1, SRSF1, SRSF2, SRSF7, STAT5B, SUMO2, SURF6, SYNGR1, TARBP1, TBL3, TCF3, TDP1, TERT, TFDP1, TFRC, THOP1, THRA, TIMM10, TIMM23B, TK1, TLE4, TOP1, TP53, TRAF2, TXN, TXNL4A, TXNRD1, TYMS, UAP1, UBE2C, UCHL1, UCK2, UCN2, UMPS, UNC119, UXT, VARS1, VDAC1, VRK1, WDR12, WDR3, YWHAE, ZNF239, ZNF532

Column: EMMM-14-e15816-s004.xlsx-MYC_GeneSigs-YU_MYC_TARGETS_UP
Caption: Red line indicates FDR q = 0.05. FDR Q‐values can be found in Dataset **EV3**  Dataset EV3  Click here for additional data file
Genes (42): ANLN, ASPM, AURKA, BIRC5, BRCA2, BUB1, CCNB1, CCNB2, CDK1, CDKN3, CKS1B, CKS2, CLIC4, DCTPP1, DTL, E2F8, ECT2, FDPS, GMNN, GSDME, HMGB2, HNRNPLL, IDI1, KIF20A, KPNA2, MKI67, NUDCD2, NUP54, PCLAF, PCNA, PLK1, RACGAP1, RRM1, STRAP, TFDP1, TIMCC, TOP2A, TSPAN4, TXN, UBE2S, UCHL5, YBX3

Column: EMMM-14-e15816-s004.xlsx-MYC_GeneSigs-KIM_MYC_AMPLIFICATION_TARGETS_DN
Caption: Red line indicates FDR q = 0.05. FDR Q‐values can be found in Dataset **EV3**  Dataset EV3  Click here for additional data file
Genes (95): ADAMTS18, ATCAY, ATL3, ATP2B4, BCL2, BRD10, CCDC146, CCDC171, CCDC191, CDH1, CEBPD, CFB, CFLAR, CLEC2D, CNTLN, COA6, CTNNA1, CYRIA, DCLK1, DNER, DPYSL3, ELF3, ELOVL7, ERO1B, ETV6, EXO5, F11R, FAM111A, FNBP1L, GAB2, GAS2L3, GCA, GRHL2, GRP, HEATR1, HECTD4, HMG20B, HS2ST1, IFIH1, IL17RB, IL17RD, ILDR2, KCNMB2, KIF13B, KIRREL3, KITLG, KLF5, LAMP1, LCA5, LGALS8, LPP, MARVELD2, MYO6, NEBL, NFATC2, NKX2-1, NUCB2, OPTN, PATJ, PAXIP1, PIF1, PLEKHA2, PLEKHG1, PLXNA2, PPCS, PRUNE2, PTPRN2, RAB3B, RASSF6, RIGI, RIMKLB, RNF19A, RNF38, RORA, SCNN1A, SHROOM3, SORBS2, SPAG1, SPAG6, TBPL1, TCF19, TMBIM4, TMEM67, TTC39B, XRRA1, ZMAT4, ZNF292, ZNF347, ZNF415, ZNF43, ZNF468, ZNF83, ZNF880, ZNF93, ZSWIM6

Column: EMMM-14-e15816-s004.xlsx-MYC_GeneSigs-DANG_MYC_TARGETS_DN
Caption: Red line indicates FDR q = 0.05. FDR Q‐values can be found in Dataset **EV3**  Dataset EV3  Click here for additional data file
Genes (30): ACP5, ALDH9A1, APP, ARPC4, CDKN1B, CDKN2B, CEBPA, CSDE1, DNTT, ERBB2, GTF2H2, HMOX1, ID3, ILK, ITGB1, LAMC1, LAMP1, MSN, MYC, NDRG1, PDGFB, PTPA, PTPN1, RARA, SERPINE1, SFXN3, TGFB1, TMEM126A, VHL, ZFP36L1

Column: EMMM-14-e15816-s004.xlsx-MYC_GeneSigs-DANG_REGULATED_BY_MYC_DN
Caption: Red line indicates FDR q = 0.05. FDR Q‐values can be found in Dataset **EV3**  Dataset EV3  Click here for additional data file
Genes (250): A2M, ACP5, ACSL1, ADM, AKAP12, AKT1, AKT2, ALB, ALDH9A1, ANXA4, ANXA6, APP, AQP1, ARF4, ARHGAP25, ARHGEF7, ARPC4, ARVCF, ATRX, B3GALT1, BDNF, BRD2, CALD1, CANX, CASP1, CASP3, CAST, CAV1, CAVIN3, CCN2, CCND1, CCNG2, CCNH, CD151, CD3E, CD47, CD48, CDH2, CDKN1A, CDKN1B, CDKN2B, CEBPA, CFB, CHAF1B, CKAP2L, COL1A1, COL1A2, COL3A1, COL5A1, COL6A3, CPD, CRYAB, CSDE1, CSK, CSPG4, CSTB, CTBS, CTSB, CXCL10, CYFIP2, DDB2, DDIT3, DDX5, DGKZ, DNTT, DUSP1, DUSP6, EDN1, ELAVL4, ERBB2, ERRFI1, F2R, F3, FADS2, FAS, FBLN5, FCGRT, FN1, FOSL2, FOXN3, FSTL1, FTH1, FTL, FZD1, GAA, GABRG2, GADD45A, GADD45G, GAS1, GBP2, GCN1, GDI1, GLT8D1, GLYR1, GM2A, GNAS, GOLGA2, GPC1, GPM6B, GTF2H2, H3-3B, HBEGF, HIVEP2, HMOX1, HNRNPH1, HSPB1, ID2, ID3, IER3, IFI35, IFIT1, IGF2R, IL1RAP, ILK, IMPACT, INHBA, IRAG2, IRF7, ISCU, ITGAL, ITGB1, ITM2B, JPH2, KIF14, KLF4, KLF7, LAMC1, LAMP1, LAMP2, LIMS1, LOX, LXN, LYZ, MAGI2, MAN2B1, MAP3K1, MAPK3, MCC, MDM2, MGP, MLF2, MSN, MT1A, MTREX, MYC, MYL12A, MYO1B, MYO1C, NCAM1, NDRG1, NIBAN1, NMT1, NPC2, NPPB, NPRL3, NREP, NUCB1, NXN, OAS1, OPRPN, PAK2, PAM, PDGFB, PDGFRA, PDGFRB, PDLIM7, PEA15, PERP, PEX19, PHLDB1, PIM1, PLA1A, PLAC8, PLAUR, PLD1, PLS3, PMAIP1, PMP22, POM121, POSTN, PPIE, PPP1R15A, PPP2R5E, PRLR, PTPA, PTPN1, PTPRN, PYCR1, RAB10, RAB2A, RABIF, RARA, RB1, REN, ROCK1, RPS12, RPS23, RRM2B, RSAD2, SCAMP1, SCPEP1, SDCBP, SERINC3, SERPINB1, SERPINE1, SFN, SFXN3, SLC11A1, SLC2A2, SLC2A5, SLC4A1, SNCA, SP3, SPARC, SPTAN1, SUCLA2, SUMO1, SYNJ1, TANGO6, TCHH, TCN2, TCTA, TGFB1, TGFBR2, THBS1, THY1, TIMP2, TMEM126A, TMSB4X, TPM1, TRIM31, TRIP12, TSPAN7, TSPO, UBE2L3, UBE2V1, UGT1A1, UGT1A6, UGT2B15, VAMP3, VARS1, VCAM1, VEGFA, VEGFD, VHL, VLDLR, WFS1, YME1L1, ZFP36L1, ZXDB

Column: EMMM-14-e15816-s004.xlsx-MYC_GeneSigs-YU_MYC_TARGETS_DN
Caption: Red line indicates FDR q = 0.05. FDR Q‐values can be found in Dataset **EV3**  Dataset EV3  Click here for additional data file
Genes (53): ABCA1, ACP5, ARHGAP45, ARHGEF1, ARID3B, BLK, BTG1, CD1D, CD2, CD37, CD74, CTSH, DGKA, ERO1B, EVL, GAD1, GBP4, GDI1, GGA2, GNS, GUCD1, HLA-DMA, HLA-DMB, HLA-DOB, HLA-DQA1, HLA-DQB1, HLA-DRB1, IL10RA, KLF2, KLF3, LAPTM5, LIFR, LTB, MACF1, MAP4K2, MGST1, MS4A1, MYO7A, OLFM1, PLD4, PRKCB, PTPRC, PYGM, RAG1, RBMS1, RGL2, SIPA1, SLFN12L, SPIB, SRPK3, SSPN, TXNDC16, UNC93B1

Column: EMMM-14-e15816-s004.xlsx-MYC_GeneSigs-DANG_BOUND_BY_MYC
Caption: Red line indicates FDR q = 0.05. FDR Q‐values can be found in Dataset **EV3**  Dataset EV3  Click here for additional data file
Genes (1081): ABCB10, ABCB6, ABCC4, ABCC9, ABI3, ABT1, ACAD8, ACADM, ACE, ACHE, ACO2, ACOX1, ACOX3, ACP3, ACP5, ACSS2, ACTG1, ACTR3, ACYP2, ADAM22, ADCY9, ADRA1B, AGPS, AHCYL1, AHSG, AIFM1, AIMP2, AKAP1, AKAP10, AKAP9, AKR1A1, AKR7A2, ALDH2, ALDH9A1, ALG5, ALOXE3, AMD1, AMMECR1, AMPD2, AMPD3, ANAPC10, AP4B1, AP4E1, AP4M1, AP4S1, APBA3, APC, APEX1, APP, APPL1, AQR, ARF1, ARF4, ARFGAP2, ARFIP2, ARFRP1, ARHGEF7, ARID4A, ARL1, ARL6IP5, ARPC4, ARPP19, ARRB2, ARSB, ASAH1, ASB1, ASB16, ASCL2, ASH2L, ATF4, ATF6, ATF7, ATG12, ATM, ATP1A2, ATP5F1B, ATP5F1C, ATP5F1E, ATP5MC2, ATP5PB, ATP5PO, ATP6V1D, ATP6V1G2, ATXN10, AVP, AZIN1, BARD1, BAX, BAZ1B, BBC3, BCAT1, BCCIP, BCKDHB, BCL2L12, BCL3, BIRC3, BIRC6, BLK, BLM, BLZF1, BMP4, BSG, BTBD1, BTN2A1, BUB1, BZW1, C9orf43, CACNB1, CACNG3, CACYBP, CAD, CALM2, CALR, CAPZA1, CASP8AP2, CASP9, CBS, CBX1, CBX3, CBX5, CCDC6, CCHCR1, CCKBR, CCL14, CCNB1, CCNC, CCND2, CCT5, CCT7, CCT8, CD164, CD180, CD2AP, CD63, CD79B, CDC16, CDC25A, CDC25B, CDC25C, CDC6, CDK16, CDK4, CDK6, CDKL3, CDKN1B, CDKN2B, CEACAM5, CEBPA, CEBPZ, CEP83, CEPT1, CFDP1, CH25H, CHD1L, CHERP, CHRNB1, CIAO1, CIB1, CIRSR, CISH, CKS2, CLCN2, CLCN3, CLCN6, CLINT1, CLN3, CLNS1A, CLP1, CLUL1, CMAS, CNDP2, CNOT4, CNOT9, CNPY2, CNTN2, COL4A1, COL4A2, COPS2, COPS3, CORO1C, COX15, COX7A2L, COX7C, CPSF1, CR2, CRADD, CRAT, CREB1, CREBL2, CRIPT, CSDE1, CSF2RB, CST5, CSTB, CSTF3, CTDSP1, CTSC, CTSF, CUL5, CUTA, CWC27, CXCL16, CXCL2, CXXC1, CYB561D2, CYBA, CYTH2, CYTIP, DAP3, DAXX, DBI, DBP, DCAF8, DCK, DCTN3, DCTN4, DDB1, DDX1, DDX10, DDX11, DDX17, DDX18, DDX3X, DDX41, DDX5, DEF6, DEGS1, DFFA, DGCR6, DIABLO, DKC1, DMAC2L, DMAP1, DMTF1, DNAI1, DNAJA2, DNTT, DPAGT1, DPM1, DPM2, DPY30, DPYSL3, DRC4, DRG1, DYNC1LI1, E2F1, E2F3, EEA1, EEF1E1, EGR3, EIF2S1, EIF2S3, EIF3C, EIF3I, EIF3K, EIF4A1, EIF4B, EIF4E, EIF4E2, EIF4EBP2, EIF4H, EIF5A2, ELAVL1, ELK1, ELL, ELOA, ELOVL1, EMC8, EMP1, ENDOG, ENO1, ENO2, ENOPH1, ENTPD7, EPB42, EPC1, EPHX1, EPM2A, ERBB2, ERCC6, ERF, ERLIN1, ERO1A, ESD, ETF1, ETFA, EXO1, EXOSC8, FADS3, FAH, FAM149A, FANCF, FASN, FBXO5, FCHSD2, FECH, FGF9, FGFR4, FKBP2, FLOT2, FOSL1, FOXM1, FPGS, FRY, FTSJ1, FUT1, FXN, FXR1, FXR2, FZD5, GABARAP, GABPA, GAK, GAL, GALC, GALT, GAPDH, GASK1B, GATB, GCFC2, GCLC, GDAP1, GDE1, GEMIN2, GGH, GINS1, GINS2, GLA, GLRA3, GLT8D1, GMDS, GMIP, GNA12, GNB1L, GNL1, GNL3, GNS, GOLGA5, GOLPH3, GPN3, GPR132, GPR4, GPSM3, GRK4, GSK3B, GSTO1, GSTP1, GTF2H2, GTF3C4, GTF3C5, H2AC11, H2AC13, H2AC14, H2AC15, H2AC17, H2AC18, H2AC6, H2AC7, H2AX, H2AZ1, H2BC11, H2BC12L, H2BC14, H2BC15, H2BC17, H2BC21, H2BC9, H4C13, H4C14, H4C2, H4C4, H4C5, H6PD, HADHB, HARS1, HAX1, HBA1, HBA2, HBB, HBP1, HCFC2, HDAC3, HDAC6, HERC1, HERPUD1, HES1, HIF1A, HINT1, HLA-DPB1, HLA-DRB3, HLA-F, HMBS, HMG20A, HMGA1, HMGN2, HMMR, HMOX1, HNRNPA1, HNRNPA2B1, HNRNPDL, HNRNPUL1, HOOK2, HOXD13, HOXD3, HS3ST2, HSD11B2, HSF2BP, HSP90B1, HSPA14, HSPA4, HSPA8, HSPA9, HSPD1, HSPE1, ICAM1, ID2, ID3, IDH3B, IER2, IER5, IFI30, IFNAR1, IFNGR1, IFRD2, IGBP1, IL11RA, IL13, IL17C, IL2, ILK, IMPA2, ING1, INSM1, INSR, IQGAP3, IRF2, IRF3, IRF4, IRF9, ISG20, ITGA6, ITGB1, ITGB3BP, IVNS1ABP, JARID2, JRKL, JUNB, KCNH4, KDM5A, KDM5C, KEAP1, KHK, KHSRP, KIAA1586, KIF15, KIF20A, KIF20B, KLF1, KLK10, KPNA3, LAGE3, LAIR1, LAIR2, LAMC1, LAMP1, LAMTOR5, LANCL1, LATS1, LBR, LDHA, LIPT1, LMNA, LMX1B, LNPEP, LSM1, LSP1, LSR, LTA4H, LTB, LZTFL1, LZTR1, M6PR, MACROH2A1, MAD2L1, MADD, MAEA, MAFF, MAGEA3, MAGEF1, MAGOH, MAN2A1, MAN2A2, MANF, MAP2K5, MAP2K7, MAP3K20, MAP3K5, MAP4K5, MAPK7, MAPRE1, MAPRE2, MAT2A, MAT2B, MBD1, MBD4, MBNL1, MCCC2, MCL1, MCM3, MCM5, MCM7, MCRS1, MDH1, MDM2, MED17, MEIS1, MEIS2, MELTF, MEN1, MET, METTL1, METTL13, MFAP1, MFNG, MGAT2, MGST1, MKLN1, MKNK1, MKRN1, MLX, MLXIP, MMP15, MMP8, MNX1, MOCS2, MOCS3, MPC1, MPHOSPH6, MPO, MRPL10, MRPL40, MRTO4, MSH2, MSN, MST1, MST1R, MT2A, MT3, MTERF1, MTF2, MTHFD1, MTHFR, MTOR, MTPN, MUC1, MUC5B, MYBL2, MYC, MYCBP, MYCL, MYCT1, NAA38, NACA, NAGA, NAGPA, NAP1L1, NAT10, NBN, NBR1, NCAPG, NCBP1, NCBP2, NDRG1, NDUFA1, NDUFA2, NDUFA6, NDUFB2, NDUFB3, NDUFB4, NDUFB5, NDUFB6, NDUFS1, NDUFS6, NEFM, NFAT5, NFIL3, NFKB1, NFKBIB, NFKBIL1, NFS1, NGB, NHERF2, NID1, NIT1, NME1, NME2, NOD1, NOL7, NOP2, NOTCH4, NPM1, NPRL2, NR1D1, NR6A1, NRAS, NTHL1, NTN3, NUBP1, NUBP2, NUCLEOLIN, NUDT6, NUFIP1, NUP153, NUP155, NUP54, NUP62, NUP88, NXT1, OAZ1, OCA2, OCIAD1, ODC1, OGA, OLA1, P3H1, PA2G4, PAICS, PAIP2, PAPPA, PARG, PARP1, PARP2, PARP3, PAX3, PCBD2, PCM1, PCMT1, PCNA, PCNP, PCYT1A, PDCD10, PDE4C, PDE6D, PDGFB, PDHA1, PDK2, PDK3, PDPK1, PER1, PEX11B, PEX14, PEX16, PEX3, PEX6, PFDN6, PFKFB4, PFN1, PHB1, PHB2, PIAS1, PIGF, PIGP, PIK3C3, PINK1, PKM, PKN2, PKP1, PLA2G15, PLA2G4A, PLA2G6, PLOD3, PLXNC1, PMM2, PMPCB, PMS1, PMVK, PNO1, POLB, POLD2, POLD4, POLE3, POLH, POLR1B, POLR1D, POLR1H, POLR3A, POLR3D, POLR3G, POLR3K, POMT2, POU2F1, PPA1, PPAT, PPFIA1, PPIA, PPID, PPIE, PPP1CB, PPP1R12A, PPP1R12C, PPP1R3D, PPP1R7, PPP2CA, PPP2R1B, PPP3CA, PPP6C, PPT2, PQBP1, PRDM8, PRDX3, PRDX5, PREP, PRKAB1, PRKAB2, PRKCSH, PRKDC, PRKRA, PRMT5, PRPS2, PRPSAP1, PRTN3, PSAP, PSEN2, PSMA1, PSMA5, PSMB1, PSMB5, PSMB7, PSMC4, PSMC5, PSMD10, PSMD14, PSMD3, PSMD5, PSMD7, PSMD8, PSME3, PSMG1, PTDSS1, PTGER2, PTGES3, PTMA, PTOV1, PTP4A1, PTP4A2, PTPA, PTPN1, PTPN6, PWP1, PXYLP1, PYCARD, PYCR1, PYCR2, QDPR, RAB11A, RAB1A, RAB3A, RAB3GAP2, RAB5IF, RAB8A, RABGEF1, RAC2, RAD51, RAD51AP1, RAD54L, RANBP3, RAP2B, RAPGEF6, RARA, RARB, RBBP4, RBBP8, RBL1, RBM15B, RBM3, RBM39, RBM4, RBM8A, RCC1, RCL1, RECQL, RECQL5, RFC2, RFX5, RGL2, RGS2, RHEB, RHOG, RIDA, RIGI, RIOX2, RIPK2, RIPPLY3, RLN1, RNASET2, RNF141, RNF4, RNF7, RNFT1, RNPS1, RPL10, RPL13, RPL13A, RPL15, RPL18, RPL19, RPL22, RPL26, RPL27, RPL27A, RPL3, RPL31, RPL32, RPL37, RPL4, RPL5, RPL8, RPL9, RPP30, RPS13, RPS15, RPS16, RPS17, RPS19, RPS20, RPS21, RPS25, RPS26, RPS27A, RPS27L, RPS29, RPS5, RPS6, RPS6KA2, RPS6KA5, RPS6KB1, RRAGA, RRAS, RSL24D1, RXRB, RXYLT1, SAE1, SAP18, SAP30, SCAMP3, SCAND1, SCD, SCLY, SCML2, SCO1, SCOC, SDF2, SDF2L1, SEC23B, SEC61B, SEC62, SERF1B, SERP1, SERPINB8, SERPINE1, SERPINE2, SERTAD1, SFMBT1, SFXN3, SGPL1, SH2D3C, SHMT1, SHPK, SIGMAR1, SIM2, SIRT1, SLA, SLBP, SLC12A2, SLC19A1, SLC1A4, SLC22A3, SLC22A4, SLC25A11, SLC25A28, SLC25A3, SLC25A40, SLC26A4, SLC28A2, SLC2A4RG, SLC31A1, SLC39A6, SLC39A7, SLC39A8, SLC43A1, SLC4A2, SLC5A6, SLC7A1, SLIT1, SMAD3, SMAD7, SMARCAD1, SMC1A, SMN1, SNAPC1, SNAPC3, SNRNP40, SNRPA, SNRPB, SNRPB2, SNRPD3, SNX3, SNX5, SOD1, SOS1, SOX12, SP4, SPAG5, SPAG6, SPAM1, SPAST, SPIB, SPTLC2, SQSTM1, SRD5A1, SREBF2, SRI, SRM, SRP54, SRP68, SRPRA, SRRM2, SRSF1, SRSF11, SRSF2, SRSF5, SRSF7, SSB, ST6GALNAC4, STAT6, STK11IP, STK26, STMN1, STOML3, STUB1, STX10, STX16, STYXL1, SUCLG1, SUGT1, SUPT16H, SUPT5H, SURF6, SYK, SYMPK, SYNGR2, SYPL1, TAGLN2, TCF12, TCIRG1, TERT, TESK1, TESK2, TFRC, TGFB1, TGFB2, TGFB3, TGIF2, THAP12, THBS4, THRAP3, TIMM10, TIMM23B, TIMM8A, TIMM9, TK1, TLE3, TLL2, TMED10, TMEM126A, TMEM187, TNF, TNFAIP1, TOMM22, TOP1, TOPBP1, TP53, TPP2, TRAK2, TRAP1, TRAPPC3, TRIB1, TRIM25, TRIM3, TRMT13, TRMT6, TSC2, TSC22D3, TSEN34, TTC33, TTC4, TTC7A, TUBG1, TULP3, TUSC2, TXN, TYK2, TYMP, TYMS, U2AF1, U2SURP, UBA52, UBAC1, UBE2C, UBE2D3, UBE2G2, UBE2K, UBL3, UBQLN1, UBXN1, UBXN8, UCHL1, UCP1, UCP3, ULBP1, UPRT, UQCR10, UQCRC2, UROD, USO1, USP1, USP11, USP4, USPL1, UXT, VAMP1, VAMP2, VAPA, VASP, VCP, VDAC2, VDAC3, VGF, VHL, VPS29, VPS52, WDR36, WDR4, WDR46, WDR5, WNT10B, WT1, XIAP, XK, XRCC6, YBX3, YIF1A, YWHAH, YY1, ZC3H14, ZFP36L1, ZFP36L2, ZFPL1, ZKSCAN5, ZKSCAN8, ZMPSTE24, ZNF12, ZNF134, ZNF136, ZNF142, ZNF146, ZNF174, ZNF225, ZNF234, ZNF274, ZNF304, ZNF35, ZNF410, ZNF451, ZNF544, ZNF593, ZNF7, ZNF85, ZNG1A, ZPR1, ZSCAN9

Column: EMMM-14-e15816-s004.xlsx-MYC_GeneSigs-FERNANDEZ_BOUND_BY_MYC
Caption: Red line indicates FDR q = 0.05. FDR Q‐values can be found in Dataset **EV3**  Dataset EV3  Click here for additional data file
Genes (180): ACAD10, ACADM, ACHE, ACO2, ACOX1, ACP3, ACTG1, AEBP1, AHSG, AKAP1, AKR1A1, ALDH2, AMD1, AMPD3, APC, APP, ARF1, ARF4, ASCL2, ATF4, ATP1A2, BAX, BBC3, BCL2, BCL3, BRCA2, BSG, CASP8, CASP9, CCKBR, CD63, CD79B, CEACAM5, CEBPA, CFDP1, CHRNB1, CLCN6, CLDND1, CLNS1A, COL4A1, COL4A2, CR2, CST5, CSTB, CTSF, CXCL2, DCK, DKC1, E2F1, EIF4A1, EIF4E, EIF5A2, ELK1, ENO1, EPB42, EPHX1, ETS2, FECH, FGFR4, FOXM1, FPGS, FUT1, FXN, GAL, GALT, GPR4, GSK3B, GSTP1, HERPUD1, HIF1A, HMBS, HMGN2, HMOX1, HNRNPA1, HNRNPA2B1, HNRNPDL, HOXD13, HSD11B2, HSPA8, HSPD1, HSPE1, ICAM1, ID2, ID3, IFRD2, IL11RA, IL13, IL2, IMPA2, INSM1, INSR, IRF2, IRF3, ISG20, ITGA6, ITGB1, JUN, JUNB, LBR, LMNA, LTB, MAGEA3, MAN2A2, MCL1, MCM7, MDM2, MEN1, MET, MPO, MSN, MUC1, MYBL2, NAB2, NBN, NEFM, NHERF2, NIT1, NME1, NR1D1, NRAS, NTHL1, NTN3, OCA2, PAICS, PDHA1, PER1, PEX3, PHB1, PI3, PKP1, PLA2G4A, POLB, POLD2, PPID, PPP1R7, PRKDC, PRTN3, PSMB1, PTEN, PTMA, QDPR, RABGAP1L, RARA, RBM3, RNASEH2A, RPL13A, RPL19, RPL22, RPL27A, RPS6, SERPINE1, SIM2, SLBP, SLC19A1, SLC2A4, SLC4A2, SRD5A1, STAT6, STMN1, SYNGR2, TCF12, TCIRG1, TERT, TFRC, TGFB1, TGFB2, TGFB3, TGFBR1, THRA, TOP1, TPM2, TXN, UBA52, UCP1, UCP3, UROD, VAMP2, VHL, WT1, ZNF146

Column: EMMM-14-e15816-s004.xlsx-MYC_GeneSigs-MENSSEN_MYC_TARGETS
Caption: Red line indicates FDR q = 0.05. FDR Q‐values can be found in Dataset **EV3**  Dataset EV3  Click here for additional data file
Genes (52): APEX1, BRCA1, C1QBP, CCNB1, CCT3, CDK4, DDX21, DNAJB1, EFTUD2, EI24, EIF3B, EIF5AL1, ENO1, EPRS1, FKBP4, HERC5, HNRNPDL, HSP90AA1, HSP90AB1, HSPA1A, HSPA8, HSPA9, HSPD1, HSPE1, HSPH1, KAT2B, LDHA, LDHB, METAP2, MGST1, MNT, MRPL3, MSH2, NME1, NOP56, NPM1, NSF, NUCLEOLIN, NUTF2, PFKM, PHB1, POLR2F, PPIF, RPS19, RRP9, RUVBL2, SCARB1, SLPI, SRM, TRAP1, TSPO, YWHAE

Column: EMMM-14-e15816-s004.xlsx-MYC_GeneSigs-HALLMARK_MYC_TARGETS_V1
Caption: Red line indicates FDR q = 0.05. FDR Q‐values can be found in Dataset **EV3**  Dataset EV3  Click here for additional data file
Genes (200): ABCE1, ACP1, AIMP2, AP3S1, APEX1, BUB3, C1QBP, CAD, CANX, CBX3, CCNA2, CCT2, CCT3, CCT4, CCT5, CCT7, CDC20, CDC45, CDK2, CDK4, CLNS1A, CNBP, COPS5, COX5A, CSTF2, CTPS1, CUL1, CYC1, DDX18, DDX21, DEK, DHX15, DUT, EEF1B2, EIF1AX, EIF2S1, EIF2S2, EIF3B, EIF3D, EIF3J, EIF4A1, EIF4E, EIF4G2, EIF4H, EPRS1, ERH, ETF1, EXOSC7, FAM120A, FBL, G3BP1, GLO1, GNL3, GOT2, GSPT1, H2AZ1, HDAC2, HDDC2, HDGF, HNRNPA1, HNRNPA2B1, HNRNPA3, HNRNPC, HNRNPD, HNRNPR, HNRNPU, HPRT1, HSP90AB1, HSPD1, HSPE1, IARS1, IFRD1, ILF2, IMPDH2, KARS1, KPNA2, KPNB1, LDHA, LSM2, LSM7, MAD2L1, MCM2, MCM4, MCM5, MCM6, MCM7, MRPL23, MRPL9, MRPS18B, MYC, NAP1L1, NCBP1, NCBP2, NDUFAB1, NHP2, NME1, NOLC1, NOP16, NOP56, NPM1, ODC1, ORC2, PA2G4, PABPC1, PABPC4, PCBP1, PCNA, PGK1, PHB1, PHB2, POLD2, POLE3, PPIA, PPM1G, PRDX3, PRDX4, PRPF31, PRPS2, PSMA1, PSMA2, PSMA4, PSMA6, PSMA7, PSMB2, PSMB3, PSMC4, PSMC6, PSMD1, PSMD14, PSMD3, PSMD7, PSMD8, PTGES3, PWP1, RACK1, RAD23B, RAN, RANBP1, RFC4, RNPS1, RPL14, RPL18, RPL22, RPL34, RPL6, RPLP0, RPS10, RPS2, RPS3, RPS5, RPS6, RRM1, RRP9, RSL1D1, RUVBL2, SERBP1, SET, SF3A1, SF3B3, SLC25A3, SMARCC1, SNRPA, SNRPA1, SNRPB2, SNRPD1, SNRPD2, SNRPD3, SNRPG, SRM, SRPK1, SRSF1, SRSF2, SRSF3, SRSF7, SSB, SSBP1, STARD7, SYNCRIP, TARDBP, TCP1, TFDP1, TOMM70, TRA2B, TRIM28, TUFM, TXNL4A, TYMS, U2AF1, UBA2, UBE2E1, UBE2L3, USP1, VBP1, VDAC1, VDAC3, XPO1, XPOT, XRCC6, YWHAE, YWHAQ

Column: EMMM-14-e15816-s004.xlsx-MYC_GeneSigs-HALLMARK_MYC_TARGETS_V2
Caption: Red line indicates FDR q = 0.05. FDR Q‐values can be found in Dataset **EV3**  Dataset EV3  Click here for additional data file
Genes (58): AIMP2, BYSL, CBX3, CDK4, DCTPP1, DDX18, DUSP2, EXOSC5, FARSA, FASTKD4, GNL3, GRWD1, HK2, HSPD1, HSPE1, IMP4, IPO4, LAS1L, MAP3K6, MCM4, MCM5, MPHOSPH10, MRTO4, MYBBP1A, MYC, NDUFAF4, NIP7, NOC4L, NOLC1, NOP16, NOP2, NOP56, NPM1, PA2G4, PES1, PHB1, PLK1, PLK4, PPAN, PPRC1, PRMT3, PUS1, RABEPK, RCL1, RRP12, RRP9, SLC19A1, SLC29A2, SORD, SRM, SUPV3L1, TCOF1, TFB2M, TMEM97, UNG, UTP20, WDR43, WDR74

Column: EMMM-14-e15816-s004.xlsx-MYC_GeneSigs-STAUDT_MYC
Caption: Red line indicates FDR q = 0.05. FDR Q‐values can be found in Dataset **EV3**  Dataset EV3  Click here for additional data file
Genes (50): ADSS2, AKAP10, BAG1, CD164, CDC123, CDK4, CSTF3, CYCS, DHX15, DNAJC2, EIF3B, EIF4G1, ENO1, ETNK1, FBL, FBXO45, GLS, GMPS, GNL3, GSPT1, HMGB1, HSP90B1, HSPA9, IMPDH2, MFSD8, MNAT1, MTREX, NOLC1, NOP2, NOP56, NPM1, NPM3, NSD2, PHB2, POLD2, PSME3, PUF60, ROCK1, SCARB1, SLC38A2, SNW1, SRP72, SRPK1, ST13, TFAM, THOP1, TRAP1, TUBA1A, UCK2, UNG
